Gene lists read by software from the paper's tables and supplementary files (Rummagene). Names were converted to human gene symbols, whatever the organism studied; row order is not kept.

Genes (6): DDIT3, HMOX1, HMOX2, HSPA5, IL6, XBP1
Column: antioxidants-09-00135.nxml--Variable
Caption: explain the observed synergistic effects, we limited these analyses to rotenone treated groups only (**Table 2**)  Main effects of single compounds and interaction of cannabidiol (CBD), tetrahydrocannabinol (THC), or bilirubin (BR) with rotenone-induced toxicity and the cooperation of BR with CBD on rotenone-mediated effects after incubation for 24 h (for gene expression) and 48 h (for dopaminergic neuron survival) on the respective dependent variablesRotenoneSurvivalmRNAHO-1HO-2IL6CHOPGRP78XBP1

Paper: PMC7070382
